Gene lists read by software from the paper's tables and supplementary files (Rummagene). Names were converted to human gene symbols, whatever the organism studied; row order is not kept.

Genes (10): DSG1, ADGRE2, FOXP3, WAS, PLCG2, DOCK8, STAT3, NLRP3, SPINK5, PGM3
Column: v1.xml-Table_1-Gene_Mutation

Paper: PMC5199140
